Paper: PMC4494048
Gene lists read by software from the paper's tables and supplementary files (Rummagene). Names were converted to human gene symbols, whatever the organism studied; row order is not kept.

Column: evv093.nxml--Unnamed_3
Caption: and were specific to the Baltic Sea, relative to the other three sampling locations (**table 4**)  SNPs Closer than 5 kb to an Annotated Gene with Decisive Association (i.e., median log10(BF) > 2 and Empirical P < 0.01, see text for details) to Salinity and Oxygen at Spawning Depth that Are Also Strong Pairwise Outliers across the Salinity BarrierHGNCTSHBGRIP2AFBLN2COL2A1—ZFAND2ATMEM235TMEM104SSTR3SLC25A39PRLPDGFABPACSIN1AMPGKCNH6IQCKHEATR2GRNCOL1A1ACDK6CDC27APOL4ADCY9SERPING1LITAFDCHS2XKR6PSD4MGAT5CCNT2BATP1A1ZP2L1PER2MCOLN3KISS1RPSMA1ITPR2TLR18RNF128FBXW4KCNJ5SLC22A16ESR1
Genes (35): MPG, TSHB, ESR1, KCNJ5, PER2, COL2A1, SERPING1, SSTR3, ADCY9, APOL4, PSMA1, MGAT5, PRL, SLC38A12, DNAAF5, FBLN2, ZFAND2A, MCOLN3, SLC25A39, TMEM235, ITPR2, IQCK, CDC27, DCHS2, KCNH6, KISS1R, XKR6, ATP1A1, RNF128, LITAF, PSD4, CDK6, SLC22A16, FBXW4, GRN
